Gene lists read by software from the paper's tables and supplementary files (Rummagene). Names were converted to human gene symbols, whatever the organism studied; row order is not kept.

Genes (78): FGFR2, MYC, CEBPB, NFKBIA, FGFR4, IL1B, TFAP2A, SPP1, SOX9, VEGFA, HNF4A, ITGA6, RELA, HSPG2, NOTCH1, GAST, PTEN, EGFR, TGFB2, FGF4, SOX2, IGF2R, FGFR3, CDH1, BMP4, FOXA1, HIF1A, NR3C1, SULF1, FGF9, CEBPA, E2F1, PPARGC1B, PPARG, XIAP, HOXA10, NR4A1, NOG, RUNX1, IL10, GATA6, HGF, GATA2, FAS, CCK, CDKN1A, SHH, CDKN1B, IL3, HOXA3, HRAS, NR2F2, PRDM14, WNT5A, IL6, LCN2, SOX7, CDX2, SOX4, MAP3K4, HNF1B, FGF7, CASP3, BCL2L1, BAD, FOXA2, CCNE1, RARA, CSF3R, CASP8, TP53, HES1, HOXA5, HOXA9, FGF2, TNF, BCL2, CCND1
Column: rsob170169supp4.xlsx-Data-Unnamed_0
Caption: Supporting file 3

Genes (29): PPARG, NR3C1, CFD, SERPINE1, NR3C2, CDX2, ACOX1, TGIF2, TGFBR2, TGFB1, CYP3A4, CDH1, SREBF1, CYP11B1, SGK1, GATA2, PCK1, HNF4A, TGFBR1, TGIF2LY, TGIF1, KLF4, HNF1B, SULF1, SCD, PIM3, GPI, TGFB2, E2F1
Column: rsob170169supp2.xlsx-Pathways-Unnamed_1
Caption: Supporting file 1

Genes (120): HSPG2, PRDM14, MUC2, HIF1A, SCD, CASP8, HES1, CEBPB, E2F1, BCL2, GPI, SOX9, FGF4, FGFR2, PCK1, TGFB1, BMP4, NOG, NR4A1, GATA1, EGFR, BAD, CCNE1, TGIF1, SOX4, IL1B, FAS, CYP3A4, BCL2L11, HOXA10, GATA6, VEGFA, HOXA9, NOTCH4, CXCL8, PPARGC1B, IL3, RARA, HOXA3, CEBPA, NR3C2, TGFBR2, APC, HOXA5, TP53, HGF, FGFR3, FOXA2, CDX2, CCND1, MAP3K4, HES6, SHH, SPP1, SOX2, TFAP2B, BAX, NFKBIA, SFRP2, SFRP4, FOXA1, PPARGC1A, PIM3, RUNX2, NOTCH1, FGF2, PPARD, MUC1, NR3C1, MUC5AC, TGIF2, GAST, SERPINE1, CSF3R, TFAP2A, HNF4A, SOX7, BCL2L1, GATA4, NR4A2, TGFB2, MET, TNF, XIAP, SPI1, TGIF2LY, CASP3, MAPK8, MYC, MUC5B, WNT5A, IL10, CYP11B1, HEY1, IGF2R, GATA2, FGF7, ITGA6, PPARG, CCK, RELA, CDH1, HRAS, HNF1B, NR2F2, CDKN1B, FGFR4, TGFBR1, BMP7, SGK1, KLF4, FGF9, RUNX1, HEY2, IL6, SULF1, PPARA, LCN2, PTEN, CDKN1A
Column: rsob170169supp2.xlsx-Network_Nodes-Symbol
Caption: Supporting file 1

Genes (108): SUGT1, UBE2V2, G0S2, CKS2, TTK, CCNH, TP53, CHAF1A, ATR, CCNG2, CDC20, CDK3, PPP1R15A, NUCKS1, E2F5, CKS1B, SKP2, CDK10, S100A6, RBBP6, NSUN6, CACYBP, MLH1, MSH2, ANAPC7, MCM3, HERC5, CDKN2C, CIZ1, CDKN2D, NRAS, BRCA2, RAN, E2F6, BCL3, CCND1, CCND2, CCPG1, NUDC, BUB1B, FASTKD4, CCNF, CDC16, BTG3, CDC7, ANAPC5, AURKB, CDK2, SMC1A, NCAPD2, CDK9, DUSP6, AURKA, MAD2L1, ABL1, SMC3, CDC25C, CCNA2, NEK1, MCM2, DUSP1, MCM5, CSK, CCNDBP1, ERF, RAD17, GMNN, MYB, CDK4, GTSE1, CCNE1, NCAPH, CCNG1, MCM6, PSMD8, BUB1, KNTC1, WEE1, IRF1, CCNB2, CDK5R1, CDK2AP1, RAD1, NCAPG, CCND3, CDK6, CHEK1, CUL4A, PLK1, CCNE2, SMC4, MYC, CDC23, SIPA1, RBBP4, RBL2, CCNC, CCNB1, FOXO4, PTMA, GADD45A, PA2G4, CDC25B, TFDP1, BIN1, CDKN1B, CUL1, CDKN3
Column: rsob170169supp2.xlsx-Cell_Cycle-Unnamed_0
Caption: Supporting file 1

Genes (105): CUL1, SUGT1, RBBP6, TFDP1, MYB, CDC23, UBE2V2, NUDC, BUB1B, ANAPC7, DUSP1, FOXO4, CUL4A, CDC25C, TTK, BTG3, SMC4, DUSP6, CDK6, CDK3, CCNE1, MAD2L1, MCM3, NRAS, CCNE2, MLH1, CDKN3, CDKN2C, CCNF, CIZ1, G0S2, CHAF1A, CDC16, MCM2, SMC3, CCNB1, AURKB, BRCA2, CCNDBP1, ERF, GMNN, CCNB2, CDK2, CDK10, CHEK1, MSH2, BIN1, GADD45A, RBL2, PTMA, CDKN1B, RBBP4, BCL3, PSMD8, HERC5, CCNA2, CDK4, CDK5R1, CCNH, SKP2, NCAPD2, WEE1, NAIP, BUB1, E2F5, NEK1, CCNC, RAN, IRF1, CCND1, NCAPH, CDC7, AURKA, CCNG2, FASTKD4, PPP1R15A, KNTC1, TP53, CDKN2D, CCND3, PA2G4, CCND2, RAD17, MYC, ANAPC5, ABL1, SMC1A, SIPA1, ATR, RAD1, CDC20, MCM6, CKS1B, NUCKS1, CCNG1, PLK1, CDK2AP1, CCPG1, MCM5, CSK, S100A6, GTSE1, E2F6, CDK9, CKS2
Column: rsob170169supp2.xlsx-Cell_Cycle_Reference-Reference_for_Cell_Cycle-related_Genes
Caption: Supporting file 1

Paper: PMC5717345
